Gene lists read by software from the paper's tables and supplementary files (Rummagene). Names were converted to human gene symbols, whatever the organism studied; row order is not kept.

Genes (586): AADAC, ABCA5, ABCE1, ABCG5, ABHD17C, ABHD4, ACACB, ACBD4, ACE2, ACKR4, ACOT7, ACOX2, ACSL5, ACSS2, ACTG1, ACVR1B, ACY3, ADAM8, ADAM9, ADAMTSL4, ADGRG7, ADIPOR2, AGBL3, AGR2, AHI1, AHNAK, AKAP19, AKR1B10, ALAS1, ALDH18A1, ALDOA, ALDOB, AMN, ANKRD9, ANPEP, ANXA13, AOC1, APOB, APOC3, APP, APPL2, AQP1, AQP11, ASAP2, ASS1, ATOSB, ATP10B, ATP1B3, ATP5MK, ATP7B, ATP9A, B2M, B3GALT5, B3GNT6, B4GALT5, BAIAP2L1, BATF2, BHLHE40, BLNK, BNIP3L, BTG1, C1QTNF3, C1orf116, C2CD4B, CALD1, CALHM2, CAPN1, CAPN12, CAPN2, CASP10, CASP5, CASP8, CBR1, CCL20, CCL24, CCL25, CCNG2, CCNYL1, CD40, CDC25B, CDC42BPA, CDCA4, CDCP1, CDH1, CDHR3, CDHR5, CDK19, CDK2, CDK4, CDKN1A, CDS1, CEACAM1, CEACAM6, CEBPB, CFB, CFI, CHMP4B, CIITA, CIPC, CLCN5, CLDN4, CLIC5, CLMN, CMPK2, CNKSR3, COL17A1, COL9A2, CORO2A, CP, CPS1, CRAT, CREB3L3, CRYL1, CSE1L, CTSA, CTSB, CTSD, CTSS, CTSZ, CUEDC1, CXADR, CXCL2, CYP2C18, CYP2C19, CYP2S1, CYP3A5, DAB1, DAP, DAPP1, DDIT4, DDX60, DDX60L, DGKD, DHDDS, DHRS3, DHX58, DLL1, DNAJC10, DNM2, DNMBP, DOP1B, DPEP1, DSC2, DSG2, DSG3, DSP, DTX3L, DUSP16, DUSP18, DUSP5, DUT, DYRK1B, EBP, EDN3, EFNA1, EGLN3, ELF3, EMP3, ENPEP, EPCAM, EPHA1, EPHB3, EPSTI1, ERBB3, ESPN, ETS2, ETV4, ETV7, EXD3, EXOC6B, FAM13A, FAM167B, FAM177B, FAM3C, FAXDC2, FCGRT, FGD4, FGFR4, FHDC1, FHL2, FKBP5, FLVCR1, FLVCR2, FOSL2, FRMD3, FUCA1, FUOM, FUT3, FXYD3, FZD5, FZD9, G6PC1, GAA, GAB2, GABARAPL1, GABRE, GABRP, GALNT6, GBA1, GBA3, GCNT2, GDA, GFPT1, GINM1, GLRX, GLYCTK, GNA13, GNG12, GNPNAT1, GPA33, GPAT3, GPD1, GPR132, GPR180, GPRIN2, GRID2IP, GRN, GSN, GTPBP1, GUCA2A, GUCY2C, H1-0, HBP1, HDAC11, HEBP1, HERC5, HES1, HHLA2, HID1, HIF1A, HK2, HKDC1, HLA-A, HNF4G, HPSE, HSD17B7, HSD3B7, HTR1D, IARS1, ID2, IDI1, IDNK, IFI27, IFI44, IFI44L, IFI6, IFIH1, IFIT1, IFIT2, IFIT3, IFIT5, IFITM1, IFITM2, IFITM3, IFNGR2, IGFBP3, IGSF23, IGSF3, IGSF9B, IL10RB, IL15RA, IL6R, IMMP2L, INSIG1, INSR, IRF1, IRF7, IRF9, ISG15, ITGA6, ITGB6, ITM2B, JADE1, JUNB, KCND3, KCTD5, KDELR3, KIAA0513, KIAA1671, KRAS, LAMB3, LAMC2, LAP3, LCMT1, LCN2, LDHA, LDLR, LGALS1, LGR4, LIF, LIPG, LITAF, LRP4, LSR, LSS, LTF, LY6E, LZTS3, MACIR, MAGI1, MALRD1, MAML3, MAPK13, MAPK3, MAPK6, MCM2, MCM3, MCM6, MDK, MEP1A, MFSD2A, MGAM, MGAM2, MICAL2, MINDY1, MKNK2, MNMIP1, MPC1, MPZL3, MS4A8, MSH6, MTTP, MUSK, MVK, MVP, MX1, MXD1, MYC, MYO1E, MYOM3, MYRFL, NDRG1, NEIL2, NEURL1B, NFIL3, NHERF4, NMI, NMT2, NOS2, NOTCH2, NQO1, NR1I2, NT5C3A, NT5E, NTS, NUDCD1, NUP93, NYNRIN, OAS1, OAS2, OAS3, ODC1, P2RX4, P2RY2, P4HA1, P4HA2, PAG1, PAM, PAQR8, PARP9, PAWR, PCBP1, PCK1, PCK2, PCNA, PDE8A, PDE9A, PDK3, PDLIM1, PDZK1IP1, PEPD, PERP, PEX26, PFKFB3, PFKFB4, PFKP, PGAM5, PGM3, PIM1, PIM3, PINK1, PLA2G2A, PLAAT4, PLAC8, PLIN2, PLLP, PLOD2, PLSCR1, PMEPA1, PML, PMM1, PNO1, POF1B, POFUT4, POLR2L, PPARA, PPIL1, PPP1R3B, PPP2R5B, PRDX6, PRKAB2, PRPS1, PRR13, PRSS3, PRSS8, PSAP, PSMA3, PSME1, PSME2, PTPRF, PTTG1IP, PUM3, QPRT, RAB25, RABAC1, RALB, RANBP1, RAPGEF4, RBL1, RBP2, RCN3, RDH11, REC8, RECK, REEP4, REG1B, REG4, RGS2, RHBDF1, RHPN2, RIGI, RILP, RNF128, RNF144A, RNF145, RNF19B, RRAGC, RTP4, S100A14, S100A16, S100A4, SAMD12, SAMD9, SAMD9L, SAT1, SC5D, SCARB1, SCD, SDCBP2, SEC23A, SEC23B, SEMA4B, SEMA6D, SEMA7A, SEPHS2, SERINC5, SERPINA1, SERPINB1, SERPINB5, SERPINB6, SERPINH1, SESN2, SF3B4, SGK1, SH2B1, SH3BGRL3, SH3RF1, SIAE, SIRPB1, SLC16A2, SLC16A3, SLC22A4, SLC23A1, SLC25A23, SLC25A37, SLC26A3, SLC27A3, SLC2A1, SLC2A2, SLC34A2, SLC35A3, SLC35E2B, SLC39A11, SLC39A4, SLC40A1, SLC44A2, SLC44A4, SLC49A3, SLC4A4, SLC5A3, SLC6A20, SLC6A4, SLC6A8, SLC7A9, SLCO2A1, SLCO4A1, SMARCA1, SMIM24, SMOC2, SMPD3, SMPDL3A, SNPH, SNTB1, SNX16, SOD3, SORD, SORL1, SP100, SP110, SPINK1, SPINK4, SPINT1, SQLE, SQSTM1, SRD5A1, SREBF2, SRPRB, SSBP2, ST3GAL4, ST6GAL1, ST6GALNAC6, STAMBPL1, STARD4, STAT1, SULT1C2, SUSD6, TAP2, TCF7L2, TDRD7, TDRP, TFF3, TG, TIGD2, TIMP2, TINAGL1, TM4SF20, TMC4, TMEM127, TMEM140, TMEM144, TMEM176A, TMEM176B, TMEM220, TMEM229A, TMEM229B, TMEM254, TMEM45B, TMEM63B, TMEM8B, TMEM98, TMIGD1, TNFRSF10A, TNFRSF21, TNFSF10, TOB1, TOMM40, TOR1AIP2, TPD52, TRAK1, TRIM14, TRIM15, TRIM22, TSC22D1, TSC22D3, TSHZ1, TUBA1C, TUBB4B, TWSG1, TXNRD1, UBE2D1, UGCG, ULK3, URB2, VANGL2, VAT1, VDAC2, VEGFA, WARS1, XAF1, YPEL3, YPEL5, ZKSCAN1, ZNF217, ZNF219, ZNF395, ZNF649
Column: mmc1.xlsx-Supplementary_Table_23-Unnamed_62
Caption: Supplementary Tables 1-16, 18-20, and 22-24

Genes (141): ADGRE2, AHNAK2, APOL1, APOL2, APOL3, APOL6, ARAP2, B2M, BATF2, BMAL2, C1R, C1S, C2CD4B, CAPN5, CASP10, CASP8, CAV1, CAVIN2, CCDC28A, CCL28, CDC25B, CDH1, CERKL, CFB, CFH, CIMAP1B, CMPK2, CMTM4, CNDP2, COL1A1, COL5A1, CORO2A, CP, CXCL1, CXCL2, CXCL3, CXCL6, DCLK1, DTX3L, EHF, ENDOD1, EPSTI1, EVC, FERMT2, FLNC, GBP1, GBP2, GOLM1, HELZ2, HHLA2, HIF1A, HKDC1, HLA-B, IFFO1, IFI27, IFI44, IFI44L, IFI6, IFIH1, IFIT1, IFIT2, IFIT3, IFITM1, IFITM3, IGFBP3, IRF1, IRF7, ISG15, ITM2B, KCND3, KYNU, LAP3, LCN2, LGALS3BP, MDK, MUC1, MX1, MXD1, NAMPT, NCOA7, NHSL3, NLRC5, NT5C3A, NUB1, OAS1, OAS2, OAS3, OGFR, PARP10, PARP12, PARP14, PARP3, PARP9, PCK1, PGM5, PIM1, PIM2, PLAAT4, PLAC8, PLEK, PLEKHA7, PLSCR1, PML, PRNP, PSMB10, PSMB8, PSMB9, PSME1, RALB, RIOK3, RNF149, RNF213, SAMD9, SAMD9L, SAT1, SBNO2, SERPINB1, SHFL, SLC9A9, SOCS3, SP100, SP110, SP140L, STAT1, STAT2, STAT3, SYNE1, TDRD7, TLR3, TNFSF10, TNIP3, TRIM22, TYMP, UBA7, UBE2L6, UGCG, WARS1, XAF1, XRN1, ZC3H12A, ZNF532
Column: mmc1.xlsx-Supplementary_Table_23-Unnamed_66
Caption: Supplementary Tables 1-16, 18-20, and 22-24

Genes (263): AASS, ADCY4, AHNAK2, ALDH16A1, ALDH5A1, ANGPT2, APOL2, APOL3, APOL6, ARHGAP8, ARHGEF6, ASAP2, ASB7, ATP8B2, B2M, B3GNT5, BATF2, C1S, C2CD4B, C4B, C5orf15, CAPN5, CASP10, CASP5, CASP8, CAV1, CCDC88B, CCL20, CD55, CDC25B, CDH1, CDH11, CDV3, CFB, CFH, CFI, CHGA, CHI3L1, CHL1, CIMAP1B, CLDN18, CLIC2, CMPK2, CMTM4, CNDP2, COL1A1, COL7A1, CORO2A, CP, CTNND1, CTSK, CTSO, CTSS, CXCL1, CXCL2, CXCL5, CXCL6, CYLD, DAPP1, DDX60, DDX60L, DENND3, DHX58, DIO2, DMBT1, DNM1, DOK4, DTX3L, EFEMP1, EHF, EML1, EMP2, EPSTI1, ETS2, ETV7, EVC, FAH, FAM167B, FERMT1, FES, FGD6, FGFR4, FGL2, FGR, FHIP1A, FILIP1, FKBP5, FRK, FRY, FZD9, GALNT2, GAN, GAS2L3, GBP1, GBP2, GBP3, GCH1, GNB4, GPA33, GPR155, GRIP2, GSDMB, HAPLN3, HELZ2, HERC5, HERC6, HIF1A, HIVEP2, HK3, HNF4A, HSD3B7, IDO1, IFI27, IFI35, IFI44, IFI44L, IFI6, IFIH1, IFIT1, IFIT2, IFIT3, IFIT5, IFITM1, IFITM2, IFITM3, IFNAR2, IGSF9B, IL15, IL15RA, IL34, IRF1, IRF7, IRF9, ISG15, ITM2A, ITM2B, JAK2, JUNB, KAT2B, KCNC4, KCND3, KLHL17, KYNU, LAP3, LGALS3BP, LIF, LIPG, LITAF, LOXL2, LY6E, MAP3K10, MBNL3, MDK, MECOM, MFAP4, MMAA, MMP25, MOB3B, MUC1, MX1, MXRA5, MYO5B, MYORG, NCOA7, NLRC5, NMI, NOS2, NOVA1, NPR2, NRN1, NT5C3A, NT5E, NUB1, OAS1, OAS2, OAS3, OGFR, PARP10, PARP12, PARP14, PARP3, PARP9, PCDH1, PHF11, PIP5K1B, PLAAT3, PLAAT4, PLEKHS1, PLSCR1, PML, PRDM11, PSMB10, PSMB9, PSME1, PTAFR, PTPRE, RALB, REC8, RGCC, RIGI, RIPK2, RNF149, RNF19B, RNF213, ROBO1, RTKN, RTP4, SAMD9, SAMD9L, SAT1, SBNO2, SBSPON, SCARF1, SDK1, SDK2, SERPINF1, SGPP2, SHFL, SLC25A37, SLC39A14, SLC39A8, SLC40A1, SOCS3, SP100, SP110, SP140L, STAT1, STAT2, STAT3, STK3, STOM, STRIP2, SYNE1, TAP2, TCIRG1, TDRD7, TDRP, TFPI, TLR3, TMEM140, TNFSF10, TNIP3, TOM1, TOR2A, TRIM14, TRIM21, TRIM22, TRIM40, TTLL11, TYMP, UAP1L1, UBE2L6, UGCG, VIM, WIPF2, XAF1, XRN1, ZBP1, ZC3H12A, ZC3H12C, ZNF366, ZNF469, ZNF711
Column: mmc1.xlsx-Supplementary_Table_23-Unnamed_67
Caption: Supplementary Tables 1-16, 18-20, and 22-24

Genes (192): ACKR1, ACOT7, ACTN4, ACVRL1, ADGRG7, AIG1, ANKH, ANXA2, ANXA4, APOL1, APOL2, APOL3, APOL6, ARAP2, ARFGAP3, ATG4A, B2M, B4GALT1, BAIAP3, BATF2, BTN3A1, BTN3A3, C1R, C2CD4A, C2CD4B, CACNA1A, CALR, CAP1, CARD16, CASP1, CASP10, CASP7, CASP8, CD274, CD40, CDKN1A, CEACAM5, CERKL, CFB, CFI, CGNL1, CHGA, CMPK2, CMTM4, CORO2A, CREBRF, CRELD2, CXCL1, CXCL2, CXCL3, CYP2C18, DNAJB11, DTX3L, EGLN3, ENDOD1, EPSTI1, FGL2, FLNB, FOS, FOSL2, FUOM, FZD9, GBP1, GBP2, GBP4, GBP5, GK, GRAMD2A, GSDMD, GSKIP, HAPLN3, HELZ2, HIVEP2, HKDC1, HLA-B, IFI27, IFI44, IFI44L, IFI6, IFIH1, IFIT1, IFIT2, IFIT3, IFITM1, IFITM3, IL15, IRF1, IRF7, ISG15, ITGA4, ITM2B, JAK2, JAK3, JUNB, LAP3, LIG4, LIPG, LITAF, LPIN2, LRP4, LY6E, MAGI1, MAMDC2, MAPK6, MDK, MISP, MST1R, MUC13, MX1, MXD1, NLRC5, NOVA1, NT5C3A, NUB1, OAS1, OAS2, OAS3, OGFR, PARP10, PARP12, PARP14, PARP9, PDE4B, PDIA4, PIM1, PLAAT4, PLAC8, PLEKHA7, PLEKHO2, PLIN3, PLSCR1, PML, POF1B, POMP, PPM1A, PRDM1, PSMA3, PSMB10, PSMB8, PSMB9, PSME1, PSME2, RALB, REG1A, RFK, RIOK3, RNF19B, RNF213, SAMD9, SAMD9L, SBNO2, SECTM1, SERPINB1, SHFL, SLC2A3, SOCS3, SP100, SP110, SP140L, STAT1, STAT3, SUSD6, SYTL2, TAP1, TAP2, TCIRG1, TDRD7, TFEC, TLR3, TMEM140, TMEM150B, TNFSF10, TOM1, TONSL, TOR1AIP2, TRAFD1, TRIM22, TRIM69, TUBA1C, TUBB4B, TYMP, UBE2L6, UGCG, WARS1, XAF1, XDH, XRN1, ZBP1, ZNF549, ZNF697, ZNF711, ZNFX1
Column: mmc1.xlsx-Supplementary_Table_23-Unnamed_73
Caption: Supplementary Tables 1-16, 18-20, and 22-24

Genes (358): ABCA3, ABCC1, ABCD2, ABHD3, ACHE, ACKR4, ACOT7, ACSL1, ACTG1, ACTN4, ADA, ADAMTS4, ADCY4, ADGRG7, ALDH2, ALDH5A1, ANGPTL3, ANXA2, APOL2, APOL3, APOL6, ARL6IP5, ASB7, ATG4A, ATP10D, B2M, B3GNT5, B4GALT1, BAK1, BATF2, BCL2L1, BCO1, BHLHE40, BRSK2, BST2, BTN3A1, BTN3A3, BZW1, C2CD4B, C5orf15, CACNA1A, CACNA2D2, CALR, CAP1, CAPN1, CARD16, CASP1, CASP10, CASP5, CASP7, CASP8, CCL20, CCSER1, CD274, CD40, CD59, CDKN1A, CEBPB, CEMIP, CERKL, CFB, CFI, CHGA, CHI3L1, CIITA, CLTB, CMPK2, CMTM4, CNDP2, CORO2A, CPNE7, CREBRF, CRTC1, CSRNP1, CTSC, CTSO, CTSS, CXCL1, CXCL2, CXCL6, CYLD, CYP2C18, DAPP1, DCBLD2, DDX60, DDX60L, DENND3, DEPP1, DHX58, DTX3L, DUOXA2, EGLN3, ELL2, ENDOD1, EPSTI1, ERAP2, ERI1, ETS2, ETV7, EXOC3L4, EYS, FAH, FAM167B, FAM227B, FAT1, FBXO6, FGD6, FGFR4, FGL2, FOSL2, FSCN1, FUOM, FZD9, GABRP, GALNT2, GBP1, GBP2, GBP3, GBP4, GCLM, GIMAP2, GK, GLIS3, GSDMB, GSDMD, GSKIP, HAPLN3, HECTD2, HELZ2, HERC5, HERC6, HES1, HIVEP2, HKDC1, HPSE, HSD17B7, HSD3B7, HSH2D, HSPA12A, ID1, IER2, IFFO2, IFI27, IFI35, IFI44, IFI44L, IFI6, IFIH1, IFIT1, IFIT2, IFIT3, IFIT5, IFITM1, IFITM2, IFITM3, IFNAR2, IL15, IL15RA, IL7, IRF1, IRF7, IRF9, ISG15, ITGA2, ITGA6, ITM2B, ITPKC, JAK2, JUNB, KAT2B, KCNC4, KIAA1586, LAMC2, LAMP3, LAP3, LGR4, LIF, LIG4, LIPG, LITAF, LPIN2, LRP4, LRRC27, LY6E, MAD2L2, MAP3K10, MAPK6, MATN2, MAX, MCUB, MDK, ME1, MEAK7, MLKL, MMAA, MOB3A, MROH7, MUC13, MX1, MXD1, MYLK, NAF1, NAPRT, NCOA7, NECTIN3, NLRC5, NMI, NOP53, NOS2, NOVA1, NPR2, NT5C3A, NT5E, NUB1, OAS1, OAS2, OAS3, OGFR, P4HA2, PABIR3, PAOX, PARP12, PARP14, PARP9, PATZ1, PDE4B, PDIA3, PFN2, PHF11, PIM3, PKM, PLA2G2A, PLAAT4, PLAC8, PLAG1, PLCB3, PLEKHB1, PLEKHS1, PLSCR1, PML, PNP, PORCN, PRDM11, PRDX6, PRUNE2, PSMA3, PSMB10, PSMB2, PSMB8, PSMB9, PSME1, PSME2, PTPN13, PTPRJ, PYCARD, QNG1, RAB23, RAB24, RAD9A, RALB, RASSF4, RBM43, REC8, RFK, RIGI, RMC1, RNF152, RNF19B, RNF213, RRAGC, RTKN, RTP4, RUNX2, S100A16, S100A6, SAMD9, SAMD9L, SBNO2, SDK2, SECTM1, SELE, SELENOP, SERPINA3, SERPINB1, SERPINE1, SGMS2, SH3BP1, SH3KBP1, SHFL, SHISA5, SLC25A22, SLC25A28, SLC40A1, SOCS3, SP100, SP110, SP140L, STAT1, STAT3, STK3, SUSD6, TAP1, TAP2, TAPBPL, TBC1D4, TCIRG1, TDRD7, TDRP, TFAP4, THBS1, TLR3, TMCO1, TMEM140, TMEM54, TMSB4X, TNFRSF10D, TNFSF10, TNIP3, TOGARAM2, TOM1, TOR3A, TPH1, TRAFD1, TRANK1, TRIM14, TRIM21, TRIM22, TRIM40, TRIM69, TSPAN1, TSPOAP1, TTLL11, TUBA1C, TUBB4B, TXNRD1, TYMP, UBE2L6, UGCG, USP38, VAMP5, VCP, WARS1, WDR44, XAF1, XDH, XRN1, YIF1B, YPEL2, ZBP1, ZFP36, ZHX2, ZNF233, ZNF350, ZNF608, ZNF711, ZNF718, ZNFX1, ZSCAN18
Column: mmc1.xlsx-Supplementary_Table_23-Unnamed_74
Caption: Supplementary Tables 1-16, 18-20, and 22-24

Genes (278): ABCG5, ABHD12, ACE2, ACKR1, ACOT7, ACOX1, ADGRG1, AGPAT3, AGTRAP, AKR1C3, ALDH1A1, ALDOB, ALDOC, AOC1, AP3S1, APOA1, APOA4, APOB, APOC3, APP, ARFGEF3, ARHGAP11B, ASPM, ATAD5, ATOSB, ATP11A, ATP5F1D, ATP6V1B2, B2M, B4GALT6, BACH1, BAIAP3, BCAS1, BEND7, BIN1, BNIP3L, BRWD3, BTBD3, C5orf15, CA9, CANT1, CAP1, CAPG, CASP10, CASP3, CD151, CD276, CD302, CD55, CDC14A, CDCP1, CDHR2, CDHR5, CEACAM18, CENPF, CEP350, CFB, CFTR, CHLSN, CHSY1, CLCN5, CLIC4, CLMN, CLTB, CLUH, CORO1C, CPEB2, CRIP1, CTSC, CTSL, CTSS, CTTN, CUBN, CXCL16, CYBA, CYCS, DDC, DDX60, DENND1A, DENND5B, DERL3, DGAT1, DHDH, DOCK5, DPYD, EEIG1, EHF, EIF5A, ENPEP, EPHA10, EPHA2, EPN1, EPSTI1, ERRFI1, ESRP1, ETV7, EZH2, EZR, FERMT1, FHL2, FLVCR2, FMNL3, FOXM1, FOXO1, FREM1, GALE, GALNT5, GNAI2, GNAQ, GNS, GOLPH3L, GPA33, GPC1, GPD1, GPR155, GRAMD1C, GSTA1, GSTP1, H2AZ1, HAAO, HCN3, HELLS, HERC5, HIF1A, HLA-B, HLA-F, HMGCS1, HPS5, HSD17B2, IFI27, IFI44, IFIT1, IFIT2, IFIT3, IFITM1, IFITM2, IFITM3, IMPDH1, INSIG1, INSYN2A, IQGAP3, ISG20, ITGA6, ITM2B, KCNH6, KIF20B, KLHL5, KNL1, LCORL, LDHA, LIPE, LITAF, LMBRD1, LRRC59, MCU, MIGA1, MKI67, MLXIPL, MSMO1, MT1F, MT1G, MT1H, MT2A, MTTP, MX1, MYO5C, MYRFL, MZB1, NCAPD2, NCKAP1L, NEDD4, NFKBIZ, NHERF1, NNMT, NOS2, NR1H4, NRARP, NUDT4, OSGIN1, P4HA1, P4HB, PARP14, PCYT2, PDK2, PEPD, PFKP, PIM2, PLAAT4, PLAGL1, PLCB2, PLCE1, PLCH2, PLEC, PLEKHH3, PLK1, POLQ, PPIB, PPP1R18, PPP1R1B, PREX1, PRKAR2B, PRLR, PRMT2IP, PRUNE2, PSMB8, PSME2, PTPN13, PTTG1IP, RALB, RAMP3, RAPGEF6, RBP2, RDH11, REEP3, REEP6, RGS2, RHOC, RTKN, RTN4, SAMD9L, SCP2, SCPEP1, SEC24D, SELENOI, SELENOP, SELP, SEMA3F, SERINC5, SETD7, SIPA1L2, SLC16A3, SLC35A3, SLC35A5, SLC36A1, SLC39A4, SLC44A2, SLC5A1, SLC6A4, SMIM24, SMPDL3A, SOS2, SOX9, SPATA6L, SREBF1, ST3GAL1, ST3GAL2, ST6GAL1, STAT1, STAU2, STIM1, STK3, STK40, SURF4, SUSD2, TACC2, TFRC, TICRR, TKFC, TMED9, TMSB4X, TMT1A, TNC, TOP2A, TPPP, TRNP1, TSC22D4, TTYH3, TULP4, TXNDC5, TYMP, TYRO3, UNC5CL, VMP1, WARS1, WDR90, XAF1, XRN1, YIF1B
Column: mmc1.xlsx-Supplementary_Table_23-Unnamed_83
Caption: Supplementary Tables 1-16, 18-20, and 22-24

Genes (479): ABCB4, ABCC2, ABCC3, ABCG2, ABCG5, ABHD12, ACADSB, ACKR1, ACKR4, ACP2, ADAM9, ADAP2, ADCY9, ADGRA3, ADGRG1, ADH1C, AGO1, AGPAT3, AGTRAP, AKR1C3, ALDH1A1, ALDOB, ALDOC, ANKRD36, AOC1, AP3S1, APOA1, APOA4, APOC3, ARFGEF3, ARHGAP1, ARHGAP11B, ARID5A, ARPC1B, ASPM, ATAD5, ATOX1, ATP11A, ATP2B4, ATP6V1B2, ATP8B1, AZGP1, B2M, B4GALT6, BACE2, BACH1, BAIAP3, BBLN, BCL2L11, BCO2, BEND7, BLNK, BMF, BNIP3L, BRIP1, BRWD3, BTBD3, C2, C2CD4A, C5orf15, CA9, CANT1, CAPN5, CASP3, CASP4, CATSPER2, CCDC149, CCDC152, CCDC171, CCDC92, CCND1, CCSER2, CD55, CD63, CDC14B, CDC42EP1, CDC42EP4, CDHR2, CDIN1, CDIP1, CDKN2C, CENPF, CEP350, CEP70, CERCAM, CERK, CFB, CFTR, CHAF1A, CHLSN, CIT, CLCN5, CLMN, CLSTN3, CLTB, CLUH, CMPK2, CNN3, CNTNAP1, CPPED1, CRAT, CRIP1, CRY2, CTDSPL, CTSL, CTSO, CTTN, CXCL1, CXCL16, CXCL5, CYBA, CYC1, CYCS, CYP3A4, DBF4B, DDAH1, DDX60, DDX60L, DENND1A, DERL3, DHDH, DMAC2, DMXL2, DPEP1, DPP4, DPYD, DRAM1, DRAP1, DUSP3, EBP, EEIG1, EGFR, EIF5A, ELOVL7, ENDOV, ENPEP, EPHA2, EPSTI1, ERRFI1, ERVFRD-1, ESCO2, ESPL1, ESRP1, ETV7, EZH2, EZR, FABP6, FAHD2A, FAM171A1, FAM174B, FBP1, FCGRT, FERMT1, FGFR4, FHL2, FKBP14, FLVCR1, FLVCR2, FMN1, FMNL3, FOXM1, FOXO1, FZD7, GADD45B, GALNT3, GALNT5, GBP2, GLUL, GNAI2, GNAQ, GNS, GOLGA8A, GOLPH3L, GPD1, GPR135, GPSM3, GRN, GSTA2, GSTO1, GSTP1, GTF2IRD1, GYG1, HAAO, HAPLN2, HCN3, HERC5, HERC6, HLA-DMA, HLA-F, HMGB2, HMGCS1, HNF1A, HPS5, HRH1, HSD17B2, HSD3B7, HTR1D, HTR2B, IDH2, IDI1, IFI27, IFI44, IFIH1, IFIT1, IFIT2, IFIT3, IFIT5, IFITM1, IFITM2, IFITM3, IGF2R, INCENP, INPP5J, INSIG1, INSIG2, INSYN2A, IQGAP3, IRAK1, ISG15, ISG20, ITGA2, ITGA6, ITM2B, ITM2C, ITPR1, JDP2, JMJD1C, KCNH6, KIF20B, KLHL5, KNL1, LAMC2, LBR, LCLAT1, LCT, LDHA, LDLR, LGMN, LITAF, LMBRD1, LOC400499, LPIN1, LTB4R, MADCAM1, MAPKBP1, MCTP2, MCU, MEI1, MEOX1, MGAM, MIGA1, MKI67, MLKL, MLXIPL, MMP1, MMP24, MMS22L, MS4A8, MSH5, MSMO1, MT1E, MT1F, MT1H, MT2A, MTHFD2, MTMR4, MX1, MX2, MYC, MYLIP, MYO5C, MYOM3, MYRFL, NAMPT, NARS2, NAV2, NCAPD2, NCAPD3, NCMAP, NEBL, NECTIN1, NECTIN2, NEDD4, NFKBIZ, NGEF, NHERF1, NIBAN2, NIPAL2, NIPSNAP2, NOD2, NPC2, NR0B2, NRARP, NUB1, OAS1, OIT3, OSGIN1, OXER1, OXR1, P4HA1, PAQR3, PCCA, PCDH17, PCNX1, PCYT2, PDE8B, PDIA2, PDK2, PELI2, PEPD, PFKP, PGAM1, PGRMC1, PHACTR1, PHETA1, PIK3R5, PIM2, PLA2G2A, PLAAT3, PLAAT4, PLAGL1, PLCE1, PLCH2, PLEKHA6, PLEKHH3, PLK1, PLSCR1, POGLUT3, POLQ, POMP, PPP1R18, PPP1R1B, PPP1R3B, PPP1R9A, PREX1, PRKAB1, PRKAR2B, PRKCH, PRMT2IP, PRUNE2, PSME2, PTPN13, PTTG1IP, PXYLP1, PYCARD, RALB, RAMP3, RBP2, RDH10, RDH11, REEP6, RENBP, RFX2, RGS19, RHBDD3, RIGI, RNF141, RP2, RRM2, RTN4, S100A10, S100A13, SC5D, SCART1, SCD, SCPEP1, SDR42E1, SEC24D, SELENBP1, SELENOP, SELP, SEMA3F, SEMA4C, SERINC5, SERPINA1, SERTAD2, SETD7, SFRP5, SHBG, SHFL, SI, SIAE, SIDT2, SIPA1L2, SLC11A2, SLC15A1, SLC16A3, SLC17A9, SLC25A28, SLC2A5, SLC35A5, SLC36A1, SLC39A4, SLC40A1, SLC44A2, SLC44A3, SLC45A3, SLC46A3, SLC4A8, SLC5A1, SLC6A20, SLC6A8, SLC7A9, SMCO4, SMIM24, SMPD3, SOS2, SOX6, SOX9, SPAG5, SPATA6L, SREBF1, ST3GAL1, ST3GAL2, STARD4, STAT5A, STAT5B, STAU2, STIM1, STK3, SULT1C3, SURF4, SUSD2, SYT2, TAGLN2, TBC1D13, TBC1D8, TCN2, TECR, TFRC, TGM2, THEM6, TICRR, TINAGL1, TKFC, TM4SF5, TMCC3, TMEM106A, TMEM140, TMEM165, TMEM92, TMSB4X, TNFSF10, TNFSF15, TNRC6C, TOR3A, TP53I3, TPPP, TREH, TRIM32, TSEN2, TSNARE1, TSPAN15, TSPAN8, TTYH3, TULP4, TXNDC5, TYMP, TYRO3, UGT2A3, UNC5CL, VASH2, VMP1, VPS35, WARS1, WDFY2, WDR90, WHRN, WNT3, XAF1, XPNPEP2, XRN1, YIF1B, ZBED3, ZDHHC11B, ZMYND15, ZNF175, ZNF710, ZNF850
Column: mmc1.xlsx-Supplementary_Table_23-Unnamed_84
Caption: Supplementary Tables 1-16, 18-20, and 22-24

Genes (381): ABCA5, ABCG2, ABCG5, ABHD17C, ABHD2, ACBD5, ACE2, ACKR4, ACOX1, ACSF2, ACSL4, ACSL5, ACSS2, ACVR1B, ACVR2A, ADCY6, ADCY9, ADD3, ADI1, ADIPOR2, AGPAT3, AGR2, AKAP19, AKR1B10, ALDH18A1, ALDH1A1, ALDH3A2, ALDOA, ALDOB, ALDOC, ANXA5, AOC1, AP3S1, APOBEC1, APOL3, APOL6, APP, AQP11, ASL, ATP10B, ATP2A3, ATP6V1B2, ATP8A1, ATP9A, AZIN1, B2M, B3GNT6, BACH1, BCL10, BCL2L11, BDH1, BMAL2, BNIP3L, BTD, C2, CA9, CAMK2N1, CAP1, CAPN5, CARD14, CASP10, CASP4, CD151, CD40, CDC25B, CDCP1, CDH17, CDHR5, CDKN1A, CERS2, CES2, CFB, CGN, CGREF1, CHMP4B, CISD1, CITED2, CLDN4, CLMN, CLTB, CLUH, CMPK1, CORO1C, CRACDL, CROT, CRYL1, CTSS, CTTN, CYP27A1, CYP2C18, CYP2C19, CYP2J2, CYP2S1, CYP3A5, DDX21, DDX60, DGKA, DHRS3, DNAJC10, DOCK6, DSG2, DSP, DTX3L, DUOX2, EDN2, EDN3, ELF3, ENPEP, ENTPD7, EPHX2, EPS8L2, EPSTI1, ERBB2, ERBB3, ERICH4, ERLEC1, ERRFI1, ETV7, FAM110C, FAM3C, FAM8A1, FCGRT, FHL2, FLRT3, FLVCR1, FLVCR2, FMO5, FN1, FOXO1, GABRE, GAL3ST1, GALC, GALT, GBP1, GFPT1, GNL3, GNS, GOLM1, GOLT1A, GPA33, GPAT3, GPD1, GRN, GSTP1, GUCA2A, HAPLN3, HELZ2, HEPH, HERC5, HLA-E, HLA-F, HMGCR, HMGCS1, HNF4G, HPS5, HSD11B2, HSD17B2, HYCC1, IARS1, ID1, IFI27, IFI44, IFI44L, IFIT1, IFIT2, IFIT3, IFITM1, IFITM3, IFNGR1, IGSF8, IKZF2, INAVA, INSIG1, INSR, IRF1, IRF7, IRF9, ISG20, ITGA6, KCNH6, KDELR2, KHK, KIAA0513, KRT20, LAMB3, LCN2, LDHA, LGALS3, LIMA1, LMO7, LPIN1, LRP1, LRP10, LRRC19, LRRC59, MAGI1, MALRD1, MANF, MAP4K4, MB21D2, MCU, MECOM, MEP1A, MEP1B, MGAT4B, MICALL2, MIDEAS, MLPH, MSMO1, MTTP, MUC17, MUC2, MUC4, MX1, MYO1D, MYO5C, MYRFL, NAAA, NAB2, NAT10, NCK2, NFIX, NGEF, NHERF1, NHSL3, NOS2, NT5C3A, NYNRIN, OAS1, OAS2, OAT, OGDH, P4HA1, P4HA2, PAG1, PALM, PARP14, PARP9, PBXIP1, PCSK5, PCYT2, PDK2, PDK3, PDLIM1, PDZK1IP1, PDZRN3, PEBP1, PEPD, PEX26, PFKFB3, PFKP, PGAP6, PIM3, PLD3, PLEKHF2, PLIN2, PLOD1, PLSCR1, PMM1, PNPLA2, POMP, PPARA, PRAP1, PRKAB2, PRKCD, PRODH, PRR15L, PRSS8, PSMA3, PSMD1, PSME1, PSME2, PTPRF, PTPRN2, PTTG1IP, QPRT, RALB, RAPH1, RARRES1, RBP2, RDH11, REG4, RGS2, RNF128, ROBO1, RRAS2, RTP4, RUVBL1, S100A14, S100A16, SAMD9L, SAT1, SBNO2, SC5D, SCP2, SDCBP, SEC13, SELENOP, SEMA4B, SERPINA1, SERPINB5, SESN2, SESN3, SETD7, SH3D19, SHANK2, SHROOM3, SIAE, SIDT2, SLC15A1, SLC16A3, SLC22A23, SLC25A20, SLC26A3, SLC34A2, SLC35A3, SLC35A5, SLC35D1, SLC36A1, SLC37A1, SLC39A4, SLC44A4, SLC46A3, SLC6A4, SMIM24, SMLR1, SMPD3, SMPDL3A, SOCS3, SORL1, SOX6, SPATS2L, SPCS3, SPINK4, SPINT1, SREBF1, SRPRB, STAT1, STIM1, STRADB, SUSD2, SYDE2, TAP1, TCF7L2, TCP11L1, TFF3, TFRC, THSD4, TKFC, TLR4, TM4SF20, TM6SF2, TMBIM1, TMC4, TMED3, TMEM117, TMEM164, TMEM165, TMEM176B, TMEM98, TMIGD1, TMPRSS15, TPRN, TRIM22, TRIM69, TRPM6, TSHZ1, TSPO, TYRO3, UGT2A3, UNC5CL, USP54, VAT1, VIL1, WARS1, XAF1, YPEL3, ZC3H12A, ZDHHC6, ZNF395, ZNF512B
Column: mmc1.xlsx-Supplementary_Table_23-Unnamed_87
Caption: Supplementary Tables 1-16, 18-20, and 22-24

Genes (536): AADAC, AARS1, ABCG2, ABCG5, ABCG8, ABHD15, ABHD17C, ABTB1, ACBD5, ACKR4, ACOX1, ACOX2, ACSL5, ACSS1, ACSS2, ACVR1B, ADA, ADARB1, ADCY5, ADCY9, ADD3, ADGRG1, ADGRG7, ADI1, ADIPOR2, AGMO, AGPAT3, AGTRAP, AKR1B10, ALAD, ALDH18A1, ALDH1A1, ALDOA, ALDOB, ALDOC, ANGPTL7, ANKRD9, ANXA13, ANXA5, AOC1, AP3S1, APOA4, APOBEC1, APOL6, APP, AQP1, AQP11, ARSD, ASL, ATP6V1B2, ATP8A1, ATP9A, AZGP1, B3GNT6, BACE2, BACH1, BCL2L1, BCL2L11, BHLHE40, BLNK, BMAL2, BNIP3L, BTD, BTG1, C1orf116, C2, C3orf85, CA9, CAMK2N1, CAPN5, CARD14, CARD16, CASP4, CCL25, CCNG2, CDC14B, CDC42EP4, CDHR2, CDIN1, CDKN1A, CDR2L, CERK, CES3, CFB, CGN, CGREF1, CHMP4B, CHST5, CITED2, CLCA1, CLCN5, CLDN2, CLMN, CMBL, CMPK1, CMPK2, COL17A1, COL9A2, CORO1C, CRACDL, CRAT, CREB3L2, CST3, CTIF, CTSS, CTTN, CYB561, CYP2B6, CYP2C18, CYP2C19, CYP2J2, CYP2S1, CYP3A4, CYP3A5, CYP4F12, CYP4F2, DDX60, DENND1A, DHDH, DHRS3, DHX58, DIAPH2, DMAC2, DNAJC10, DOCK5, DOCK6, DONSON, DPP4, DPYD, DSG2, DSP, DTX2, DTX3L, DUOX2, DUSP10, DUSP8, DUT, DYNLL2, EBP, ECT2, EDN2, EDN3, EEPD1, EFNA1, EGFR, ELF3, EPSTI1, ERBB2, ERBB3, ERICH4, ERO1A, ETV7, EVPL, FABP2, FAM110C, FAM13A, FAM177B, FAM8A1, FBP1, FBXO32, FCGRT, FHDC1, FHL2, FKBP9, FLVCR1, FLVCR2, FMN1, FMO5, FRAS1, FTL, FZD5, GAB2, GABRE, GAL3ST1, GALNT7, GALT, GATA5, GBA3, GBP2, GCLC, GFPT1, GGT6, GIT2, GLO1, GLUL, GNA12, GNAQ, GNS, GOLM1, GOLPH3L, GOLT1A, GPA33, GPAT3, GPD1, GPX4, GRN, GSDMB, GUCA2A, HAPLN3, HELZ2, HEPH, HERC5, HERC6, HLA-A, HLA-E, HLA-F, HMGCR, HMGCS1, HNF1A, HNF4A, HOPX, HPCAL1, HPS5, HSD17B2, HTR1D, IARS1, IDH1, IDI1, IFI27, IFI35, IFI44, IFI44L, IFIH1, IFIT1, IFIT2, IFIT3, IFIT5, IFITM1, IFITM2, IFITM3, IFNGR1, IGSF8, IGSF9B, IL6R, INAVA, INPP5J, INSIG1, INSR, IRF1, IRF7, IRF9, ISG15, ISG20, ITGA2, ITGA6, ITGB5, ITM2C, ITPRID2, KCND3, KCNH6, KHK, KIAA0513, KIF21A, KLHL3, KLHL32, KNL1, KRI1, LAMA3, LAMB3, LAP3, LCN2, LCT, LDHA, LDLR, LGALS3, LIMA1, LMTK1, LMTK2, LPIN1, LRP1, LRP10, LRP6, LRRC18, LRRC19, LRRC66, MAGI1, MALRD1, MAN2B1, MAPK3, MB21D2, MEP1B, MIA2, MIDEAS, MIDN, MKNK2, MMP24, MOGAT2, MRPL17, MS4A8, MSMO1, MSX2, MTTP, MTURN, MUC17, MUC2, MX1, MXD1, MYH14, MYO1B, MYRF, MYRFL, NAAA, NAMPT, NBN, NCALD, NCK2, NDRG1, NET1, NFIA, NFIX, NGEF, NHERF1, NIPA1, NLRC5, NMI, NOS2, NQO2, NR0B2, NR3C2, NT5C3A, NUDCD1, NYNRIN, OAS1, OAS2, OAS3, ODC1, OGDH, OIT3, OR2I1, OSGIN1, OVCH1, OXCT1, P2RX4, P4HA1, P4HA2, PAG1, PAM, PARP14, PARP8, PARP9, PBXIP1, PCK1, PCSK5, PDE3A, PDE8B, PDK2, PDK3, PDK4, PDLIM1, PDZK1IP1, PEPD, PEX26, PFKFB2, PFKFB3, PHETA1, PIGR, PIM3, PLA2G4A, PLAAT4, PLBD1, PLCE1, PLCXD2, PLD1, PLIN2, PLLP, PLOD2, PLSCR1, PMM1, PNPLA2, POMP, POR, PPARA, PPP1R15A, PPP1R3B, PRAP1, PREP, PRKAB2, PRKCH, PRODH, PRR15L, PRSS8, PSAP, PSMA3, PSMD1, PSME2, PTGR1, PTPN13, PTPRF, PTPRN2, PTTG1IP, PYCARD, QPRT, RAP1GAP, RAPGEF4, RARRES1, RBP2, RCN3, RDH11, REC8, RGS2, RIGI, RITA1, RNF128, RORC, RRAS2, RSPH3, RTP4, RUVBL1, S100A14, SACS, SAMD9, SAMD9L, SANBR, SAT1, SC5D, SCD, SEC13, SELP, SEMA3C, SEMA4B, SERPINA1, SERPINB5, SERTAD2, SESN2, SESN3, SH3D19, SHBG, SHROOM3, SIAE, SIDT2, SIK1, SIPA1L2, SLC11A2, SLC15A1, SLC16A3, SLC16A7, SLC22A23, SLC26A3, SLC28A2, SLC2A2, SLC2A5, SLC34A2, SLC35D1, SLC35G1, SLC36A1, SLC37A1, SLC39A4, SLC40A1, SLC44A4, SLC46A3, SLC52A3, SLC6A20, SLC6A8, SLC9A1, SMAD7, SMIM24, SMLR1, SMPD3, SMPDL3A, SOCS3, SORBS3, SORL1, SOX6, SPATA2L, SPINK4, SREBF1, SREBF2, SRI, SRPRB, ST14, ST6GALNAC1, STARD4, STAT1, SUSD2, TAGLN2, TANC2, TAP1, TBC1D13, TCAF2, TCF7L2, TCP11L2, TFF3, TFRC, THSD4, TINAGL1, TM4SF20, TMC4, TMED3, TMED7, TMEM117, TMEM140, TMEM176A, TMEM176B, TMPRSS15, TNFSF10, TOB1, TPRN, TRIM21, TRIM22, TRIM3, TRIM69, TRPM6, TSEN15, TSEN2, TSHZ1, TSKU, TSPAN8, TSPO, TTLL12, TXNRD1, UGCG, UGT2A3, UNC5CL, USP54, VAT1, VDR, VIL1, VWA5A, WARS1, XAF1, XK, XPNPEP2, XRN1, XYLB, YBX3, YPEL3, YWHAH, ZBP1, ZBTB7B, ZC3H12C, ZCCHC14, ZDHHC6, ZHX3, ZMIZ1, ZNF395, ZNF512B
Column: mmc1.xlsx-Supplementary_Table_23-Unnamed_88
Caption: Supplementary Tables 1-16, 18-20, and 22-24

Genes (51): APOL2, BAIAP3, C2CD4A, CARD14, CARD16, CASP10, CD55, CIMAP1B, CSF3R, CXCL1, DRAM1, GBP1, GBP2, GBP4, HAPLN3, HCK, HELZ2, HIF1A, IL15RA, IRF1, NAALADL2, NAMPT, NCOA7, NFKBIZ, NLRC5, NNMT, NOS2, OAS3, OSMR, PARP14, PARP9, PDCD4, SBNO2, SLA, SLC37A1, SOCS3, SP110, ST3GAL2, STAT1, STAT3, THEMIS2, TIFA, TMC5, TMEM165, TNFRSF1B, TRIM21, TYMP, UGT2A3, VMP1, WARS1, ZC3H12A
Column: mmc3.xlsx-NHBE_COVID_Ileum_CD_KDA-Data_for_Figure_6e
Caption: Supplementary Table 21

Genes (61): ALPL, ANKH, C2, C2CD4A, CARD14, CASP10, CSF3R, CXCL1, CXCL6, CXCL9, CXCR2, DRAM1, EPHB1, FCGR3B, GBP1, GBP2, GBP4, GBP5, HAPLN3, HELZ2, HIF1A, ICAM1, IDO1, IFNG, IL12RB1, IL18R1, IRF1, JAK3, LPIN1, MMP1, MMP3, MZB1, NAMPT, NEXN, NFKBIZ, NNMT, NOS2, OSMR, PARP14, PARP9, PRDM1, S100A8, S100A9, SBNO2, SERPINB9, SLC2A3, SMTNL1, SOCS1, SOCS3, SRGN, STAT1, STAT3, STX11, THEMIS2, TIFA, TMEM165, TNFSF13B, TYMP, VMP1, WARS1, ZC3H12A
Column: mmc3.xlsx-IBDInf_Ileum_CD_KDA-Data_for_Figure_6f
Caption: Supplementary Table 21

Genes (57): ADAMTS1, APOL1, APOL2, ATOSB, ATP11A, BIRC3, CARD16, CASP10, CD274, CEBPB, CFB, CSRNP1, CXCL1, DTX3L, DUOXA2, EPHA2, ERRFI1, GBP1, GBP2, GBP4, GRINA, GSKIP, HAPLN3, HELZ2, HPSE, ICAM1, IDO1, IL15RA, IRF1, JAK3, KCND3, LAMP3, LAP3, LYN, MAFF, MAP3K8, MCL1, NAMPT, NCOA7, NFKBIZ, NOS2, OAS2, PARP14, PARP9, PLEK, PML, RNF213, SBNO2, SLC25A37, SLC2A3, SOCS3, SOD2, TNIP3, TYMP, WARS1, ZC3H12A, ZNFX1
Column: mmc3.xlsx-NHBE_COVID_Pancolonic_CD_KDA-Data_for_Figure_6f
Caption: Supplementary Table 21

Genes (65): APOBEC3G, APOL1, APOL2, APOL3, BACE2, BIRC3, BMAL2, C2CD4A, CARD16, CASP1, CD274, CD40, CD80, CEBPB, CHST11, CIITA, CMTM4, CXCL1, CXCL3, CXCL5, CXCL6, DERL3, GBP1, GBP2, GBP4, GBP5, GRINA, HELZ2, IDO1, IL18R1, IRF1, KCND3, LAMP3, LAP3, LAX1, LCP1, LPCAT1, LYN, MAFF, MAP3K8, MYO1F, MZB1, NAMPT, NCOA7, OAF, OAS2, PARP14, PARP9, PDE4B, PDPN, PIM2, PLEK, REG1A, RNF213, SBNO2, SLC25A37, SLC2A3, SOCS3, SOD2, SSR4, TNIP3, TRIM22, TYMP, WARS1, ZC3H12A
Column: mmc3.xlsx-IBDInf_Pancolonic_CD_KDA-Data_for_Figure_6f
Caption: Supplementary Table 21

Genes (69): ADAM22, AKIRIN2, APOL1, APOL2, B2M, B4GALT1, C1R, C2CD4A, CASP1, CASP10, CASP8, CD40, COL6A3, CSF2RB, CXCL1, CYBC1, DRAM1, DTX3L, DUOX2, DUOXA2, EVA1A, F3, FHL2, GBP1, GBP2, GRINA, HK2, ICAM1, IFIT3, IL1B, IL4I1, IRF1, ISG15, KLF2, LILRB2, LPCAT1, MEFV, NAMPT, NCOA7, NFKB2, NOS2, OAS2, PARP14, PARP9, PDPN, PFKFB3, PIM3, PLXNA1, RIPK2, RNF213, SAMD9L, SBNO2, SELE, SLC26A2, SLC2A1, SLC35C1, SMOX, SOCS1, SOCS3, STAT3, TAP1, TRIM69, TRPM6, TYMP, UBE2L6, VWA1, WARS1, XRN1, ZNFX1
Column: mmc3.xlsx-NHBE_COVID_Pancolonc_UC_KDA-Data_for_Figure_6f
Caption: Supplementary Table 21

Paper: PMC7516468 (part 8 of 9)
